Paper: PMC13638791
Source: Rummagene, which extracts columns of genes from supplementary tables. Genes are given as human symbols even where the study used another organism, and not in the table's order.

Column: v1.xml-Table_1-Sensor_or_effector
Genes (5): RIGI, TLR3, EIF2AK2, ZBP1, IFIH1
